Paper: PMC13595211
Source: Rummagene, which extracts columns of genes from supplementary tables. Genes are given as human symbols even where the study used another organism, and not in the table's order.

Column: mmc6.xlsx-Supp_Table_5-Unnamed_5
Genes (46): RPS17, KCNH2, IDUA, CP, MSH6, NF1, G6PC1, ASPA, HBG1, NPHS2, FANCA, ZIC3, LRSAM1, RPGR, CYP21A2, SMPD1, MFRP, PALB2, BARD1, PADI3, SOD3, SHOX, PANK2, EOGT, LGI4, ENG, KRT10, RB1, BRIP1, MLH1, ATP6V1B1, COL3A1, DYSF, WDR36, ARSA, CBS, PNPLA6, HBB, BRCA1, TP53, HOXA13, MBL2, PAH, HADHA, AR, IRF2BPL

Column: mmc8.xlsx-Supp_Table_7-Unnamed_2
Genes (733): SLC52A3, GDAP1, DNAH11, LAMA5, CACNA1C, FKRP, P3H2, ATP2B3, ATP13A2, BRAF, HCN4, MFN2, POMT1, FAH, SLC2A1, GFAP, COL3A1, PSMB8, SLC6A3, RP1L1, SNX27, GJA8, CIITA, NOS3, HRAS, TTN, ABCC6, TINF2, ABHD12, SPTA1, MMP9, GRM6, POMGNT1, NR3C2, MYOZ2, BMPR1A, FOXL2, PROP1, HNRNPU, AR, GABRD, GALC, SLC52A2, SIX6, NUP205, ITGB2, MAK, SLC19A3, CYLD, PRKG1, CHAT, CACNA1S, HUWE1, MYO7A, PREPL, LPIN2, CYP2C19, WDR45, NOTCH4, NME8, ADAMTS17, VPS35, FANCC, SALL1, PRKAG2, CSF1R, ADAMTS2, EVC, IFNGR1, KIT, RSPH1, SLC5A1, HSD17B3, ATP6V0A4, ERCC4, MYH9, HFE, BRCA2, FMN2, PDGFRB, HCFC1, TREX1, MAD2L2, COL2A1, VPS13A, SLC25A12, NAA15, JMJD1C, ASNS, ROR2, FLT4, FKTN, DES, DYRK1B, F5, HK1, KNL1, SHOC2, PRDM16, NDUFS6, PCSK9, PQBP1, TBX3, NKX2-1, MUSK, USH2A, OTOF, MBOAT7, PIP5K1C, PICALM, NEK8, SMARCA2, GPR179, ADAM17, KMT2A, RET, KEAP1, CFTR, PCNT, KDM6A, CHD2, BMPR2, ERBB3, SMCHD1, SLC4A11, RBFOX1, ACVRL1, NLRP12, LYST, DRC1, SLC12A3, LRSAM1, VPS13B, PSEN2, DNMT1, SCN8A, DNASE1L3, HMGCS2, PLXND1, CTC1, ZRSR2, POLE, TH, BCL10, SPAST, ZDHHC9, ERCC2, RFX5, NPHP4, OTOA, ACLY, CNGA2, GUCA1B, LDHB, OPHN1, SCN5A, ETFB, PCK1, CCDC183, TMEM231, MKS1, SEMA3E, FLT3, GARS1, BTK, DHX38, SDCCAG8, TECTA, CNTNAP2, PEX10, DSCAML1, NFKB2, CLIC2, PEX1, ABCC9, TDP2, SCO2, SCN11A, ZNF335, MFF, PEX5, INPPL1, KRT5, MYBPC3, MED12, VHL, MYH3, GLI1, XPC, HGF, PTCH1, CPT1A, KIF1B, DOCK8, PYGM, PARP1, ERCC3, SNX14, GATA4, COL4A1, LRRK2, ERF, MAP3K1, DST, SDHC, IL2RA, COL5A1, NTRK1, RPS19, ACVR1, STAT5B, ASXL1, SETX, WDPCP, MAN1B1, COG7, FBN1, NMNAT2, MTMR14, RELB, PDGFRA, INPP5E, SLC22A5, A2ML1, TSC1, EED, SULT1A1, CRB2, PRKCSH, PRKD1, WDR45B, CTLA4, SCN10A, TRIM71, PLCB1, SETD2, COL5A2, HECW2, COG8, TUBB4A, KPTN, COL6A3, ROBO1, KCNT1, COL4A2, ADGRV1, CARD9, RUNX1, MMAB, ALOX12B, DOK7, FUT8, MFAP5, SLC25A19, PIK3R2, TRPV3, ALDOB, PIGG, FGFR3, WWOX, IFNAR2, DDR2, NPC1, ACADS, MPV17, JAK1, BARD1, CALR3, GAA, FREM2, NIPAL4, ANKRD11, INSR, SMC3, SCN2A, KCNQ5, BRCA1, TUBGCP6, RPGR, AGO2, SOS1, CASQ2, SGCG, GNB1L, BRWD3, CEBPA, CBL, CACNA1A, ARSB, FGFR2, ACTG2, NLRP3, PIK3CG, ATP7B, KCNH2, MBD5, BLM, JUP, COL1A2, PIGO, MUTYH, FKBP10, ZNF423, AHI1, CD8A, COL6A1, TTC21B, FAT4, CD247, ALX4, PROM1, GCK, MEN1, GAN, PRKCG, RAC2, ACTA1, HIVEP2, LRP2, KCNK3, NGLY1, NF1, CACNA1D, ROS1, CDH1, SLC7A7, ERCC6, G6PD, WHRN, CDKN1B, RNF43, RYR1, AXIN2, TRPM4, PTPRN2, SERPINC1, AKT1, PRX, CDC42, IVD, C3, HADHA, CUL3, NRG1, SYNE2, TGM1, NHEJ1, GBA2, PDZD7, PCDH15, ESR1, CLN3, ERBB2, WDR62, ADA2, MORC2, SHOX, CNTN1, ANKLE2, GLDC, FANCA, NDRG1, VEGFA, IFT172, COL4A3, FLCN, COL6A2, WASHC5, CUBN, FBN2, ELP1, ARID1B, UBR4, NOBOX, PIK3CD, CARD14, PMPCA, PKHD1, TET1, MCM2, ATM, MYH7, SDHAF2, CACNA1H, HARS1, SDHA, PINK1, CIDEC, SOX10, RYR2, COL18A1, CHD7, CDK4, NOD2, MPZ, RETREG1, ITGA7, GNA11, CTSA, ITPR1, NPTX1, CACNA1F, DNMT3B, TNFRSF13C, NLRP7, DMD, PRDM1, KDM5C, ZNF292, WFS1, OAT, RPS20, ADA, NAGLU, SMAD3, POT1, FOXN1, IGF1R, JPH2, TNXB, DIS3, ZMPSTE24, MYO15A, MLH1, KCNJ11, TNNT1, KMT2D, ATR, CCDC78, IL7R, SYNJ1, H3-3A, COL11A1, EYS, GABRA1, PTCH2, ALK, MSH2, CERKL, SCN9A, TPP2, CYBB, RIMS1, EPAS1, TOR1AIP1, BBS4, SLC9A3, HOGA1, SGPL1, PRRT2, KCNE1, VCL, TSHR, TRIOBP, RNASEH2A, GATA3, MAP2K2, SCN1A, RNF168, RELN, FRAS1, PCARE, BRAT1, SPTAN1, DSC2, RORA, PNPLA6, PAX5, CPAMD8, EOGT, SYNE1, AQP2, HYDIN, NRXN1, CTRC, CHEK2, RB1, GCKR, QARS1, PIK3AP1, ANK1, CDH11, ACTG1, LAMA2, NEB, PRKN, PDCD1, B9D2, SLC6A20, RAD50, CYBA, POLD1, COL27A1, ICOSLG, PMS2, PKP2, COL6A6, SOHLH1, OBSL1, DYNC2H1, NSD1, DICER1, AMACR, REEP2, RAD21, UROD, OCA2, ERCC5, CD79B, FANCE, BGN, ABCB11, JAK3, C19orf12, FOXP1, RTTN, VPS13C, SLC12A5, BCL6, DNM1, APC, SMO, ATRX, SERPINE1, NOTCH1, DDC, TRDN, IFT122, KDR, BMP1, IGF2, BRIP1, ESRRB, AGBL5, PRPH2, IFITM5, CSF3, SLC29A3, KIF1A, COL7A1, FREM1, ABRAXAS1, SLC6A19, GNB3, VWF, GALNS, EFL1, FSHB, COL1A1, FAS, RECQL, CASR, GBE1, DAG1, TAP2, KLHL3, TP73, MEFV, DNAAF2, PLA2G6, MYLK, TUBB8, EPHA7, PRPF6, TGFB2, LAMC3, DNMT3A, LIG1, SNRPB, MCCC1, RYR3, APOA1, FH, ADCY8, RPS26, WRN, HSPB3, RLBP1, AFG2A, MED13L, LAMA4, COX10, NTRK3, EP300, STAG2, STK11, TMEM216, VCAN, DNAH5, CDH3, ARSA, F11, KCNQ3, HGSNAT, LAMB3, PRNP, B4GALT7, PLCG2, NEXN, KMT2B, RTEL1, FGF3, DSP, ATP1A2, AGRN, TRPM1, MSH3, KCNQ1, LRP4, SF3B1, INVS, COL9A3, ERBB4, CHRNA4, F13A1, LAMB1, ABCA4, INF2, BCOR, LRBA, SPRED1, SDHB, PROS1, LDB3, MYO5B, TMEM107, TSC2, CCDC40, LARS1, ABAT, CARD11, GRIA3, COL4A4, CAPN3, RASA1, SH3BP2, LGI1, AHNAK, MET, POR, HNF1A, JAGN1, RECQL4, EP400, AICDA, TSHB, IDH2, DHCR7, SKIC2, BAAT, TP63, CLTC, COL12A1, TRAPPC9, HBB, CSF3R, EGFR, SCN2B, DISP1, LAMB2, ALMS1, FIG4, RRAS, IGHMBP2, SLC3A1, ABCD1, DYSF, DNAH8, FAT1, CACNA2D4, IQCB1, SPG7, DISC1, MYH11, KCNK9, LZTR1, NALCN, RAI1, NRAS, MRE11, PRKCD, MPI, VAMP1, RAF1, ATL1, LINS1, TUB, TPO, TNPO3, PAH, CDK10, CNGB3, SCNN1G, LGR4, ALDH18A1, ERMARD, HSPG2, IL17RD, ADIPOR1, MTOR, NF2, NSDHL, NOTCH2, CNTN2, FLNB, EFEMP2, FTCD, HDAC4, FN1, PDHX, TP53, SUFU, PHRF1, TCF12, AHCTF1, GLI2, SLC27A5, BCKDHA, ISG20, FBP1, DNAAF1, XDH, FANCM, CIT, TGFBR2, WNT7A, SPEN, NOTCH3, MAP2K1, MYPN, SMARCB1, ALPL, EGFL7
